Source: Rummagene, which extracts columns of genes from supplementary tables. Genes are given as human symbols even where the study used another organism, and not in the table's order.

Genes (598): ABCA5 ABCB5 ABCC9 ABL2 ACACA ACBD7 ACCS ACOT7 ACP4 ACSF3 ADAMTS3 ADARB2 AGBL1 AGTR1 AKR1D1 ALKBH1 ALPK2 AMER2 AMN1 ANAPC15 ANK3 ANKRD44 ANKRD63 ANXA2 APOBEC3G APOBEC3H APOD AQP12A AQP12B ARAP1 ARG2 ARHGAP25 ARHGEF2 ARHGEF38 ARIH1 ARL13B ARL2 ASAP2 ASB15 ASIC2 ASPH ATG5 ATP1B3 ATP9A ATRX BATF BDH1 BFSP1 BLK C10orf71 C13orf42 C18orf54 C1orf159 C1orf167 C1orf185 C8orf76 C9orf57 CA5A CACNG3 CALM3 CASP7 CAV1 CBFA2T3 CCDC166 CCDC167 CCDC177 CCDC7 CCDC71L CCDC88C CCER1 CCL23 CCL4 CD300C CD300LB CD58 CD70 CD96 CDC37 CDH12 CDK10 CDYL CELF2 CENATAC CENPM CEP350 CFAP61 CFC1 CGNL1 CHAF1B CHAMP1 CHD5 CHLSN CHPT1 CHRM2 CITED4 CLCA1 CLEC4C CLIP1 CMTM8 CNOT11 COL26A1 COLEC11 COMMD10 COQ4 CPA6 CREB3L1 CREB3L2 CRKL CTAG2 CTIF CYP11B1 CYP26C1 CYP2E1 CYP4F8 CYP4V2 DACH1 DCDC1 DENND1A DERL2 DESI2 DHDH DHRS2 DHX33 DLAT DLGAP1 DLGAP2 DLX2 DMRT3 DMRTA2 DNAJC6 DNASE2B DOCK10 DOCK9 DUSP23 DUT EBF4 ECH1 EDC4 EEF1A2 EFCC1 EGR3 EIF4A3 ENTPD1 EPAS1 EPB42 ERLIN2 EVI5L EXOC3L2 EXOC6 EYS FAM163A FAM186A FAM217A FAM50A FAM50B FAM81A FAM86B1 FAT3 FBP2 FBXL12 FBXO3 FGF12 FHAD1 FMN2 FNIP2 FOXD1 FOXD4L1 FOXF1 FOXQ1 FREM2 FRMD3 FRMD4A FSTL4 FTCD GALNT10 GALNT3 GALNTL6 GARIN2 GCGR GCNT2 GDF11 GET1 GET1-SH3BGR GML GOLGA6L6 GP9 GPR146 GPR150 GPR155 GPR15LG GPR179 GPR55 GPR68 GRAMD1A GRHL1 GRIK4 GRINA GRK1 GSDMB GSTM4 GULP1 HBEGF HDAC9 HEYL HMGN1 HNRNPH2 HNRNPL HOXA11 HOXA13 HOXB9 HPGD HPSE2 HRH1 HS3ST2 HS6ST3 HSPA9 HTR7 ID3 IDH2 IGF2BP2 IL20RB ING2 INPP5F IQSEC1 ISM1 IZUMO2 JPH4 KAZN KCMF1 KCNA3 KCNAB1 KCND3 KCNE2 KCNN4 KCNQ5 KCNV1 KDM2A KDM4C KIF3B KIF5C KIRREL3 KLHL13 KLHL29 KLRD1 KRT86 KYNU LAIR2 LBR LBX1 LDLRAD4 LHFPL3 LHX2 LHX8 LIG1 LINGO1 LINGO3 LMF1 LMX1A LRRC3 LRRC61 LRRC74B LRTOMT LTN1 LYPD5 MACC1 MADD MAEA MAFB MALRD1 MAP2K6 MAP7 MAPK15 MARK2 MBD3 MCCC2 MCM10 MCTP1 MECOM MED26 METTL17 MEX3B MEX3D MFNG MFSD1 MIB1 MICU2 MID1IP1 MIEF1 MIOS MLIP MMP10 MMP17 MMP20 MMP27 MOGAT1 MORF4L1 MPG MRPL45 MT1H MT1X MTA3 MTERF1 MTUS2 MVB12A MYOCOS NAGK NAPEPLD NAV2 NCEH1 NEK10 NFIX NHLRC3 NKX2-3 NLRP13 NLRP2 NLRP6 NLRP7 NME7 NMT2 NR1H3 NR4A2 NRARP NRIP1 NRN1L NRP1 NRROS NRXN3 NTN1 NTRK2 NUDT8 OCA2 ODAD2 ONECUT3 OPCML OPRM1 OR5AU1 OSBPL5 OSBPL8 OSTM1 OXGR1 PABPN1L PALS1 PAPOLB PARP10 PAX9 PCDH7 PCSK6 PDCD1 PDE1A PDE4A PDE4B PDLIM5 PDS5B PEAK3 PELI2 PEMT PEX26 PGGHG PHACTR2 PHOSPHO1 PHOX2B PIGX PIK3CA PIN1 PITX2 PIWIL1 PIWIL3 PLCB2 PLD5 PLEKHB2 PLS1 POFUT2 PPDPF PPID PPP1R2 PPP2R2C PPY PRICKLE2 PRKAG2 PRKAR1B PRKCH PRKCZ PROX1 PROZ PRPF39 PRR16 PRRC2C PSD3 PSKH1 PTCH1 PTH PTPN2 PWWP2B PXDN PYY RAB28 RAB30 RAB37 RABEPK RARB RARRES2 RASA3 RASSF3 RBFOX2 RBM12B RBM24 RCAN2 REEP5 RFC4 RFPL3 RGL1 RGMA RGPD4 RHBDF1 RNASEH2B RND3 RNF126 RNF150 RNF212 RNGTT RORA RPAP2 RPF1 RPL22 RPL36A-HNRNPH2 RPP38 RPTOR RRP12 RSPO1 RTCB RTN1 RUNX1 RUNX2 RUNX3 RXFP1 SACK1B SAMD13 SBK2 SBK3 SCGB1A1 SCGB2B2 SCN1B SDF2 SEC24C SEMA4A SEMA4D SEMA6D SERPINB2 SETD4 SETD7 SETX SFMBT2 SFSWAP SH2D4B SH3PXD2B SHB SHISA2 SHISA6 SIM1 SIX1 SIX2 SIX3 SKIL SLC19A3 SLC22A15 SLC22A23 SLC25A48 SLC27A4 SLC28A1 SLC2A2 SLC30A8 SLC35A3 SLC4A9 SLC6A15 SLC7A1 SLC7A10 SLC7A4 SLCO5A1 SLIT3 SMARCAD1 SMG6 SMIM7 SMUG1 SND1 SNX15 SNX29 SNX9 SOCS7 SOX14 SP9 SPACA7 SPAG17 SPATC1 SPIDR SPMIP7 SPO11 SPPL3 SRGAP1 SRPX SRPX2 SRY SSH2 ST18 ST6GAL2 STK31 STXBP5L SULT2A1 SVIL SVIP SYN3 TADA2A TAF13 TBC1D16 TBC1D30 TBX10 TBX20 TBX3 TBXAS1 TCF23 TCTN3 TEKT4 TENM2 TEX11 TFAP2A TFAP4 TLE4 TMEM108 TMEM132C TMEM167B TMEM214 TMEM252 TMEM255B TMEM260 TNFAIP2 TNFAIP8 TNFRSF11A TNFRSF13B TNFRSF21 TOR1AIP2 TP73 TPGS1 TPSD1 TRIM64B TRIM9 TRPC1 TRPC4 TRPC6 TRPM2 TSPY4 TSSK3 TTC7B TUBA8 UBE2E3 UBL5 UBL7 UGT8 ULK4 UNC13B UPP1 USP49 UVRAG VIT VPS13B VPS53 VSTM2A WWOX XCL1 XIAP XXYLT1 ZBED4 ZBP1 ZCCHC14 ZDHHC11 ZFHX3 ZFHX4 ZFYVE9 ZHX1-C8orf76 ZNF100 ZNF141 ZNF208 ZNF222 ZNF280C ZNF445 ZNF479 ZNF484 ZNF487 ZNF502 ZNF592 ZNF616 ZNF624 ZNF626 ZNF638 ZNF676 ZNF689 ZNF804B ZNF852 ZNF98 ZPBP
Column: elife-78421-supp5.xlsx-mGC_Mitotic_arrest-Gene

Genes (95): ABCC1 ACSM2B AKR1C2 AMPH ARHGEF28 ARL15 ARMCX4 ARNT ARPC5 ASPNAT ATF3 ATP2C1 BANP BTBD19 C2orf72 CD22 CDH23 CDR2L CLCNKA CLCNKB CSNK1A1 CTXND2 CUEDC1 DBNL DMRTC1B ECT2L EPN1 ERC1 ERCC6 EYA4 FDPS GAPDH GATA5 GCC2 GLI2 GNG7 GOSR2 GRB2 GRIK1 GSTA2 HES1 HSP90AA1 HSPB8 IFFO1 IFNAR1 KCNJ5 KIAA1671 KIRREL3 LINGO4 LRRC4C MAGI2 MED26 MLF2 NCAPD2 NEDD9 NEU3 NFIA NOSTRIN NRXN3 NUDT11 NUPR1 PEX5L PKLR POLR2F POLR2M PPA2 PRCP PRTFDC1 PSMD1 PTCH2 RAB40A RABGAP1L RNASE1 RORC SEMA5A SENP6 SERPINB1 SH3BP4 SH3BP5L SLC25A36 SLC38A4 SMG6 SOX5 SRGAP3 STEAP4 TCEAL1 TDRKH TPM4 TRPM3 TTC23L TUBA1C WRN ZFPM2 ZNF487 ZNF622
Column: elife-78421-supp5.xlsx-mSOMA-Gene

Genes (44): ALDH1A1 AMHR2 ATP2A3 BST2 CDX1 CLEC4D CXCL14 CYP26A1 FOLR1 GABRA3 GDF9 GDPD2 GIP GSTM1 KITLG KLRG2 LHX9 MBP MT1G NLRP5 NODAL NR2F2 OOSP2 PHLDA2 PPM1H PPP1R14C PRDM9 PSORS1C2 PYY RSU1 SOX11 SPO11 STRA8 SYCE2 SYCE3 SYCP1 TCEAL2 TFCP2L1 TXLNB WNT3 WT1 ZFP36L1 ZGLP1 ZP3
Column: elife-78421-supp4.xlsx-coding_genes-gene_id
Caption: Both protein-coding genes and lncRNAs were selected as specific marker using Seurat FindAllMarker function (**Supplementary file 4**)  Feature protein-coding genes or lncRNAs of each cluster

Genes (396): A1BG AAK1 ABCA1 ABCA5 ABCD3 ABHD2 ACBD3 ACP5 ACSL4 ACTN1 ACTR3 ADARB1 ADI1 AFF3 AJUBA AK1 AKAP11 AKAP12 ALDOA ANKRD28 ANKRD36 ANKRD42 ANKRD45 ANXA11 ANXA6 AP1G2 AQP3 ARFGAP3 ARHGAP18 ARID5B ARPC1B ARPC5 ASAP1 ATOSA ATOX1 ATP6AP1 ATP9A BAIAP2 BAZ1A BMPR2 BNIP3 BTBD10 BTG3 C11orf24 C22orf23 C5orf15 CADM1 CALD1 CASP7 CCBE1 CCDC92 CCND1 CCNP CCPG1 CCSER2 CD36 CD55 CD59 CDC42EP4 CDC42SE1 CDKN2C CDKN2D CERS5 CFAP70 CFI CFL2 CFLAR CHIC2 CKAP4 CLEC16A CLIP4 CMPK1 CNRIP1 COG5 COG6 COL1A2 COL4A1 COL4A2 CPE CRIP2 CRY1 CSF1R CSMD3 CTRB2 CTSA CTSB CUL4B CYTH3 DAZL DCAF4 DCAF4L1 DDAH1 DDX47 DIP2C DISC1 DNAAF8 DNAAF9 DNAJA4 DNAJB9 DSP DYSF ECE1 EFEMP1 EID3 ELK3 ELL2 ELOVL1 EMILIN2 ENC1 ENTPD4 EPS8 ETFB ETV5 EVI5 F2R F2RL1 FAM114A1 FARP2 FBLIM1 FBLN2 FBLN5 FBN2 FBRS FBXL2 FBXL3 FBXO25 FBXO32 FHL2 FLNB FLYWCH1 FN1 FOXK1 FRMD6 FSTL1 FXR2 GABARAPL1 GADD45A GALNS GIT2 GLE1 GLIPR1 GLIPR2 GLRX2 GNAS GNG12 GNPDA2 GNS GRIK2 GSKIP GSN GSTM3 GTF2H1 HCFC2 HERPUD1 IDH3A IFI16 IGFBP6 IHO1 IL13RA1 IL13RA2 IL4R INPP4B ITGA4 ITGAV ITGBL1 JAG1 JAK1 JAK2 JAZF1 JOSD2 JUP KALRN KDM4B KIAA1549L KIF5B KIT KLF10 KLF4 KLHDC1 KLHL20 KLHL5 LACC1 LASP1 LATS1 LDHA LGALS1 LHX8 LIMK2 LIN7B LMO7 LOXL2 LPGAT1 LRP11 LRRC17 LRRC41 LRRFIP2 LTBP3 LYPD1 LYST MACF1 MAGED1 MAP1LC3A MAP1LC3B MAP3K7CL MAPK8 MAST4 MAVS MAX MB21D2 MBD1 MBOAT2 MBTPS2 MED8 MEI1 MEIS1 MICAL2 MICALL2 MINAR1 MMP2 MOV10L1 MPP1 MSC MSL3 MTMR6 MVP MXD1 MXD4 MYL6 MYL9 MYO1C MYO7B MYOF NANOS3 NAPA NBPF10 NCOA7 NDFIP2 NDRG4 NEXN NMT2 NOL4L NOTCH2 NR3C1 NRK NTNG1 ORMDL1 OSBPL3 OSTF1 P4HA2 PALLD PAM PCED1B PDCD4 PDLIM3 PDLIM5 PFKP PGM2 PHEX PHLDB1 PIGT PITRM1 PKD1L3 PKM PLAU PLD3 PLEKHA3 PLK2 PLOD1 PMM1 PNRC1 POFUT2 POLK POLN PPME1 PPP1R15A PRDM1 PSAP PTDSS1 PTK7 PXDN PYGB RAB40B RALB RASGRF1 RB1 RBMS2 RBP4 RC3H1 RCN3 RDH10 RFTN1 RHOC RIC8A RICTOR RNF103 RNF19A RNF6 RNFT1 RPL24 RPL34 RPS16 RRAGB RSU1 S100A13 SAMD4A SAT1 SCP2 SDC2 SDCBP SEC24A SEL1L SGK1 SGMS2 SH3GLB1 SH3KBP1 SH3RF1 SIL1 SIX1 SLC20A1 SLC25A16 SLC2A1 SLC35A2 SLC35F5 SLC35G2 SLC37A3 SLC38A2 SLC6A6 SLC7A11 SLC7A9 SLC8A1 SMYD2 SNAP23 SNX14 SNX9 SORT1 SOS2 SPATS2L SPTAN1 SPTBN5 SQSTM1 STAT3 STK10 STK17B STOM STRA6 STT3A SUMF1 SYNJ1 SYTL3 SYTL4 TACC1 TANK TBC1D19 TCTA TERF2IP TEX264 TIPARP TMCO1 TMED2 TMED9 TMEM200A TMEM25 TMEM255B TMEM263 TMF1 TP53INP1 TPM1 TPM2 TPP1 TRAF3 TRAFD1 TRAM2 TRIML2 TUBB3 TUBB6 TUFT1 UAP1 UBE2W UGCG URGCP USP53 UTRN VCL VPS37A WARS1 WDR1 WDR47 WFS1 WLS YPEL2 YPEL5 ZFAND2A ZFHX3 ZHX3 ZNF800 ZYX
Column: elife-78421-supp7.xlsx-Sheet1-Gene_symbol
Caption: PGCLCs (Figure 4E, F and Figure 4—figure supplement 1E, F, Supplementary file 6 and **Supplementary file 7**)  Upregulated protein-coding genes in primordial germ cell-like cells (PGCLCs)

Genes (1031): AARD ABHD8 ACKR2 ACOX2 ACP3 ACSM1 ACSM3 ACTN2 ACVR2B ADAM33 ADAM8 ADAMTS1 ADAMTS15 ADAMTS18 ADAMTS19 ADAMTS4 ADAMTS9 ADAMTSL3 ADAMTSL4 ADAP1 ADCYAP1 ADGRA2 ADGRB3 ADGRL3 ADRA2A ADRB3 ADSS1 AFDN AGTR2 AHCYL2 AK7 AKAP19 AKAP5 AKR1B15 ALG13 ALK ALOX15 ALX1 ALX3 ALX4 AMER2 AMH AMHR2 AMOT ANGPT2 ANGPT4 ANGPTL1 ANGPTL2 ANK3 ANKRD18B ANKRD6 ANO5 ANO8 ANXA8 ANXA8L1 AP1S3 APOBEC3F APOBEC3G AQP10 AQP4 ARAP2 ARHGAP20 ARHGAP22 ARHGAP28 ARHGAP33 ARHGAP6 ARHGAP8 ARL11 ARMC12 ART4 ASIC4 ASPHD1 ASPN ASPNAT ASTN1 ASXL3 ATAD2 ATF7IP2 ATP10D ATP1B2 ATP2B1 ATP7B ATP8A1 ATRNL1 AUH B4GALT6 BACH2 BAMBI BCAM BCO2 BDKRB1 BDKRB2 BEND4 BICDL1 BIK BIRC3 BMP5 BNC1 BNC2 BST2 BTN3A1 BTN3A2 C11orf71 C16orf89 C17orf113 C1QTNF2 C1orf226 C1orf53 C22orf15 C2orf15 C3 CA11 CA14 CA2 CABCOCO1 CACNA1C CACNA1G CACNA1H CACNB2 CADPS CADPS2 CAMK2A CAMK2N1 CAPN6 CARD6 CARNS1 CASP1 CBARP CBLN1 CBLN2 CCDC121 CCDC169 CCDC178 CCDC194 CCDC3 CCDC42 CCDC69 CCDC89 CCR10 CCSER1 CD200 CD22 CD300E CD52 CD7 CD80 CD83 CDC20B CDH18 CDH24 CDK18 CDON CDT1 CEACAM1 CEBPD CELA2A CELF2 CERS4 CERS6 CFAP221 CFAP47 CFAP68 CFAP91 CFI CGNL1 CHAMP1 CHAT CHDH CHGB CHN1 CHRD CHRM1 CHRM2 CHRNA3 CHST1 CIB2 CLCNKA CLCNKB CLDN15 CLDN19 CLMB CLMN CNFN CNKSR2 CNTN1 CNTN5 CNTN6 CNTNAP1 CNTNAP2 CNTNAP4 CNTNAP5 COBLL1 COL21A1 COL3A1 COL4A5 COL4A6 COL6A6 COLEC11 CORO6 COX4I2 CPA1 CPA2 CPB1 CPED1 CPNE5 CPS1 CPXM1 CRB2 CRHR2 CRISPLD2 CRLS1 CRYBB1 CSAG2 CSF3R CSMD1 CSRNP3 CTSH CTTNBP2 CXADR CXXC4 CYB5A CYP39A1 CYREN DAB1 DACH1 DACT2 DACT3 DAPK1 DBP DCN DCST2 DCX DDX25 DEGS2 DENND1A DENND6A DGAT2 DGKB DHDH DHRS9 DHRSX DIAPH2 DISP1 DKK2 DKKL1 DLG4 DLGAP1 DLK1 DLX6 DMKN DNAH2 DNAJC22 DNAJC6 DNMT3B DOC2A DOK4 DOK6 DPF3 DPP10 DPYSL5 DSC1 DSC2 DSC3 DSCAML1 DSG2 DSG4 DTX1 DTX4 DUSP15 DYNC1I1 E2F2 EAF2 EDA EDNRB EEPD1 EFNB2 EFNB3 ELAVL3 ELF3 ELF4 ELMOD1 ELOVL2 EMID1 EML3 EMP2 EN1 ENOX1 ENTPD8 EPB41 EPB41L5 EPHA3 EPHA6 EPHA7 EPHB2 EPHB3 EPHX2 ERBB4 ERICH3 ERLN ERMARD ERN2 EYA4 EZR FAM110B FAM124A FAM133A FAM171A2 FAM20A FAM241A FASN FAT4 FBLN7 FBN3 FGD3 FGD6 FGF10 FGF18 FGF9 FGFR2 FGFR3 FHAD1 FHIT FHOD3 FIGN FILIP1 FLRT2 FLRT3 FNDC5 FOXO1 FOXO4 FOXO6 FPGT-TNNI3K FRAS1 FREM1 FREM2 FRMD4B FRMD7 FRMPD1 FRRS1 FRZB FSHR FST FUT2 FUT3 FXYD7 FZD3 GABRA2 GABRA4 GABRB1 GABRB2 GABRG3 GAL3ST3 GALNT12 GALNT13 GALNT6 GAP43 GAS1 GASK1A GATA4 GATA5 GATA6 GATAD2B GBP1 GBP2 GBP4 GBP6 GCFC2 GCNT2 GDAP1L1 GDF7 GDPD1 GFRA2 GHR GJB2 GKAP1 GLI3 GNAL GPC3 GPC5 GPR153 GPR158 GPR162 GPRC5C GREB1 GRHL2 GRIA2 GRIA4 GRIK1 GRIN2A GRTP1 GUCY1A1 GUCY1B1 GXYLT1 H1-10 H1-4 H2AC20 H2AC25 H2AC8 H4C11 H4C3 HAND1 HAS1 HBD HELB HERC6 HIF3A HLA-DQB1 HLX HMCN2 HMGCLL1 HOMER2 HOOK1 HOXA3 HOXA4 HOXB1 HOXB2 HOXB3 HOXB4 HOXB5 HOXB6 HOXB7 HOXB8 HOXC4 HPCAL4 HPGD HPN HRC HS3ST1 HS3ST3A1 HS3ST5 HS6ST2 HSDL2 HTR2C ID4 IFI44L IFIH1 IFIT1 IFITM2 IFITM3 IFNL1 IGDCC3 IGF2 IGSF1 IKZF4 IL17RC IL18R1 IL1R2 IL1RAPL2 IL33R IL4I1 IL6ST IMPA2 INHA INKA1 INMT INTS3 IRAK1BP1 IRX2 ISM1 ITGB8 ITLN1 ITM2A JPH1 KANK4 KAT2B KCNA5 KCNC3 KCND2 KCNH2 KCNJ3 KCNK1 KCNK3 KCNK5 KCNK6 KCNN2 KCNS3 KCNV1 KCP KCTD16 KCTD8 KDR KHDRBS2 KIAA1958 KIF14 KIF26A KIFAP3 KLHDC8A KLHL29 KLK5 KMT5C KNDC1 KRT71 LAMC3 LCN1 LCN12 LCN15 LCORL LEMD1 LEPR LGALSL LGI2 LGI4 LHX2 LIN28B LIN7A LINGO1 LIPI LIPT2 LIX1 LMOD1 LMTK3 LONRF2 LONRF3 LPCAT1 LRAT LRCH2 LRFN1 LRFN3 LRFN5 LRG1 LRP1B LRP2 LRRC1 LRRC4C LRRC55 LRRC8B LRRN3 LRRN4 LRRTM4 LSAMP LTBP4 LURAP1L LYN LYPD6 LYRM1 LYSMD2 MAB21L2 MACROD1 MACROD2 MAG MAGEB3 MAGI2 MALRD1 MAN1C1 MANSC1 MAOA MAP2K6 MAP3K1 MAP3K21 MAP3K8 MAPK10 MARF1 MARK1 MATCAP2 MATN1 MBNL3 MCOLN3 MED12L MEGF10 MEIS3 MERTK METTL24 MGARP MGAT4B MGAT4C MIER3 MINDY4 MLC1 MLLT3 MLLT6 MMP15 MMP23B MND1 MNS1 MPPED2 MRAP2 MREG MRPL32 MSX1 MTA1 MTSS1 MTSS2 MTUS2 MYCN MYL1 MYL3 MYLIP MYLK3 MYMK MYO15A MYO3A MYRF NAALAD2 NAP1L3 NAT14 NBEAL2 NCALD NCAM1 NCCRP1 NCR3LG1 NDNF NDST3 NDUFAF8 NECAB1 NEK5 NELL1 NEO1 NEURL1B NFIB NHERF1 NHSL2 NKD1 NLRP14 NMBR NMNAT3 NOS1AP NOSTRIN NOVA1 NPAP1 NPNT NPR1 NPY1R NR0B1 NRSN1 NRTN NRXN1 NRXN3 NT5M NTF4 NTRK1 NTS NUP210 NUP62CL NXPH2 OAS3 ODAM OLFML1 OPTC OR51E1 OR8D4 OSBP2 OTOL1 P2RY6 PABPC4L PABPC5 PACSIN1 PAGE2B PAK3 PAK4 PANX2 PARD6B PARP14 PARP9 PBX3 PCDH11X PCDH15 PCDH17 PCDH18 PCDH8 PCDH9 PCDHA6 PCDHAC2 PCDHGA8 PCDHGB4 PCLO PCP4 PCSK1N PCSK6 PCYT1B PDE11A PDE1A PDE4D PDE5A PDE6B PDE7B PDE9A PDGFRA PDK4 PDZRN4 PEG10 PENK PEX2 PGM5 PHACTR1 PHF24 PHYHD1 PIK3C2B PIP5K1B PIWIL2 PKDCC PKHD1L1 PKIB PKIG PKP2 PLA2G12A PLAAT4 PLAC1 PLAGL1 PLCB4 PLD5 PLEKHA6 PLEKHH1 PLLP PLN PLPP3 PLPPR3 PLPPR5 PLS3 PMEL PNCK PON1 POPDC1 PPFIBP2 PPM1H PPM1J PPP1R17 PPP1R3B PPP1R9A PPP2R2B PRDM11 PRDM6 PRELP PREX2 PRF1 PRICKLE1 PRKAA2 PRKCB PRKCQ PRKD1 PRMT2IP PROC PROS1 PRRG4 PRRT4 PRSS35 PRSS36 PRSS48 PRUNE2 PSD PSME1 PSMG4 PSTPIP1 PTDSS2 PTGER4 PTGIR PTGIS PTGR1 PTGS1 PTH1R PTK2B PTN PTPRH PTPRZ1 PXK PYGM QPRT RAB11FIP1 RAB11FIP4 RAB33A RAB37 RAB3C RAB42 RAMP2 RAP1GAP RASAL1 RASL12 RASSF6 RASSF9 RAVER2 RBM20 RBM43 RBM46 RBM47 RBPMS2 RCOR2 RCSD1 RDH16 RELN RERG RESF1 RFLNA RGL1 RGS13 RGS5 RHBDL1 RHBG RHD RHOU RHPN2 RIMBP2 RIMS1 RIMS2 RINL RIPOR3 RMI2 RND1 RNF103-CHMP3 RNF150 RNF157 RNFT2 ROBO2 ROR1 ROR2 RPP25 RPS6KA5 RSPH14 RSPO1 RSPO3 RSPO4 RTL1 RTL9 RUNX1T1 RXRG RYR2 SACK1B SAXO4 SBNO2 SCAND3 SCG3 SCML1 SCML2 SCN7A SCRIB SCTR SELENBP1 SELENOP SEMA3E SEMA3F SEMA5B SEMA6A SEMA6B SEMA6D SERPINB9 SERPINE3 SERPINF1 SERTM1 SERTM2 SFRP1 SFRP5 SFTPD SGO1 SH3GL3 SHISA3 SINHCAF SIPA1 SKOR1 SLAIN1 SLC12A7 SLC13A2 SLC13A3 SLC16A10 SLC16A9 SLC18A3 SLC24A3 SLC25A27 SLC25A6 SLC27A3 SLC2A13 SLC2A4 SLC35F1 SLC39A2 SLC39A4 SLC3A1 SLC40A1 SLC4A4 SLC4A8 SLC6A2 SLC7A4 SLC8A2 SLIT3 SLITRK1 SLITRK2 SLITRK4 SLITRK5 SMAD6 SMIM1 SMIM11 SMOC2 SMPX SMTNL2 SNAP91 SNCA SNCAIP SNX10 SOBP SORBS1 SOWAHA SOX12 SOX2 SOX6 SOX8 SPAST SPDEF SPIN4 SRGAP3 SSC4D SSTR3 ST6GALNAC3 STAG3 STAR STARD8 STAT5A STK26 STK32A STK33 STOX1 STOX2 STRBP STRC STX11 SULT1C4 SULT1E1 SUSD3 SVEP1 SYCE2 SYCE3 SYCP2L SYNPO2 SYNPR SYT10 SYT4 SYT9 TAC1 TAC3 TAF4 TAFA3 TAS2R4 TBX18 TBX20 TBX3 TCEAL2 TECRL TEKT3 TENM1 TENM4 TERF1 TET1 TGFBR3 THPO THRSP TINCR TLCD4 TM7SF2 TMCC3 TMEM132C TMEM151A TMEM170B TMEM176A TMEM176B TMEM200B TMEM229A TMEM235 TMEM259 TMEM37 TMEM63C TMEM72 TMEM88 TMIGD2 TMOD1 TMT1A TMTC2 TNFRSF1B TNFSF14 TNNI1 TNNT2 TOR2A TP53TG5 TPD52L1 TRABD2B TRANK1 TRAPPC2L TRIM24 TRIM69 TRPM5 TRPV3 TSHZ2 TSPAN16 TSPAN18 TSPEAR TTC28 TTC29 TXLNG TYRO3 TYROBP TYRP1 UBA7 UBE2L6 UBL4B UGT2B7 UNC13C UNC5C UNC5D UPK3B UQCRHL USP51 UTS2R VANGL2 VGLL1 VILL VPS54 VSTM2L VWDE WASF1 WDR72 WDR86 WFIKKN1 WNT2B WSCD2 WT1 XKR6 ZBTB8B ZDHHC11B ZDHHC15 ZFP36 ZFPM2 ZFR2 ZNF100 ZNF219 ZNF226 ZNF385D ZNF467 ZNF483 ZNF503 ZNF541 ZNF620 ZNF641 ZNF662 ZNF678 ZNF704 ZNF713 ZSCAN18
Column: elife-78421-supp8.xlsx-LNC1845_KO-Gene_symbol
Caption: the effects might be direct or indirect (Figure 5D and Figure 5—figure supplement 1B, **Supplementary file 8**)  Differentially expressed protein-coding genes in LNC1845 KO primordial germ cell-like cells (PGCLCs)

Genes (1820): A4GALT AADAC AADAT AAGAB AAR2 AARS1 ABCA1 ABCB4 ABCC10 ABCC3 ABCC4 ABCF3 ABHD6 ABI1 ABI3 ABL2 ABLIM3 ABTB1 ABTB2 ABTB3 ACAD8 ACBD3 ACCS ACO2 ACOT9 ACP5 ACSL4 ACTA1 ACTBL2 ACTN1 ACTR3 ACTRT3 ADAM19 ADAM23 ADAMTS12 ADAMTS14 ADAMTS5 ADAMTSL1 ADAMTSL5 ADCY4 ADGRD1 ADGRE5 ADGRG1 ADGRL4 ADIPOR1 ADK ADM ADM2 ADORA1 ADPRH ADRA1B ADRA1D ADRB2 ADTRP AEBP2 AFAP1 AFAP1L1 AFF2 AGK AGT AHNAK2 AK4 AK5 AKTIP ALB ALCAM ALDH1L2 ALDH3B1 ALDH4A1 ALDOA ALDOC ALG12 ALKBH5 ALKBH8 ALOX5AP ALPK2 ALPL ALS2CL AMIGO2 AMPD3 AMPH ANK1 ANKH ANKRD1 ANKRD10 ANKRD18A ANKRD45 ANKRD54 ANO1 ANO10 ANO3 ANO4 ANPEP ANTXR1 ANTXR2 ANXA1 ANXA10 ANXA4 ANXA5 ANXA7 AOPEP AOX1 AP1G2 AP1M1 AP3M2 AP5Z1 APCDD1L APLN APLNR APMAP APOL1 APPL2 AR ARFGEF3 ARHGAP31 ARHGAP9 ARHGEF10L ARHGEF2 ARHGEF28 ARID5A ARL14 ARL6IP1 ARL6IP6 ARMC1 ARMC9 ARPC5 ARRDC2 ARSG ARSJ ASAH1 ASAP2 ASL ASNS ASTN2 ATCAY ATF3 ATG16L1 ATG7 ATOH8 ATOSB ATP10A ATP6V1B2 ATP6V1C2 ATXN1 ATXN7L2 B3GALT1 B3GNT4 B4GALNT1 B4GALT4 BAALC BAG2 BAIAP2 BAK1 BARX1 BBC3 BBS9 BCAR3 BCAS3 BCAT1 BDNF BECN1 BEGAIN BEST1 BEST4 BFSP1 BGN BHLHE41 BICC1 BIRC2 BIRC7 BLCAP BLID BMAL1 BMERB1 BMP6 BMPR1B BNIP2 BNIP3 BNIP3L BOLA2B BOP1 BPGM BPI BZW1 C11orf16 C11orf24 C12orf56 C12orf75 C19orf18 C1GALT1 C1orf216 C1orf50 C2orf42 C3AR1 C3orf18 C3orf52 C5AR1 C5orf15 C5orf46 C6orf62 C8orf34 CABLES1 CACNA2D3 CACNA2D4 CACNB1 CACUL1 CALCB CALCOCO1 CALCR CALD1 CALHM5 CALU CAMK1D CAMKK1 CAMKV CANX CAP1 CAP2 CAPS CARD11 CARD9 CARMIL2 CARS1 CASP3 CASP4 CASP7 CATSPER1 CAV1 CAV2 CAVIN1 CAVIN2 CAVIN3 CBLL1 CBS CCAR2 CCBE1 CCDC102B CCDC110 CCDC188 CCDC190 CCDC200 CCDC33 CCDC63 CCDC81 CCDC86 CCDC97 CCDC9B CCIN CCL2 CCL26 CCN2 CCND1 CCNG1 CCNJL CCPG1 CD109 CD151 CD163L1 CD248 CD274 CD44 CD55 CD59 CD70 CDA CDC50A CDCP1 CDH13 CDH2 CDH6 CDK15 CDK2AP1 CDK6 CDKN1A CDKN2B CDKN2D CDX2 CEND1 CEP170 CER1 CERKL CERS2 CERS5 CFAP96 CFH CFLAR CGB3 CGB5 CGB8 CGREF1 CH25H CHAC1 CHFR CHI3L1 CHIC2 CHMP1A CHMP7 CHPF2 CHRM4 CHRNA1 CHRNA9 CHST11 CHST15 CHST2 CHST3 CHST6 CHTF8 CIMIP2B CKAP4 CLCF1 CLDN1 CLDN11 CLDN4 CLDN6 CLDN7 CLEC18A CLEC18B CLPTM1 CLPTM1L CLTCL1 CMKLR1 CMKLR2 CMPK1 CMTM6 CMTM8 CNNM2 CNOT12 CNPPD1 CNRIP1 CNTNAP3 CNTNAP3B COCH COL11A1 COL12A1 COL13A1 COL15A1 COL16A1 COL17A1 COL1A1 COL1A2 COL24A1 COL4A1 COL4A2 COL5A1 COL5A3 COL6A1 COL6A2 COL6A3 COL7A1 COL8A1 COL9A2 COLEC10 COMP COPS7A COPS7B COQ10B CORO1A CORO2B COXFA4L2 CPA4 CPM CPQ CPSF6 CPT1A CPT1C CPXM2 CRADD CREB3L1 CREBL2 CRHBP CRIM1 CRIP2 CRIPTO CRLF1 CRMP1 CROT CRYAB CSDE1 CSF1R CSMD2 CST1 CSTF2 CSTF2T CTH CTHRC1 CTPS1 CTRB2 CTSC CTSD CTSZ CUL1 CUL4B CXCL3 CXCL8 CXCR4 CYB561 CYB561A3 CYB5R3 CYP11A1 CYP1A1 CYP1B1 CYP24A1 CYP26A1 CYP26B1 CYP27C1 CYRIA CYSLTR2 CYTH1 CYTH3 CYTH4 DAZL DBN1 DBNDD1 DBNL DCAF4 DCAF6 DCBLD2 DCK DCLK1 DCLRE1B DCLRE1C DCPH1 DCSTAMP DCTN1 DCUN1D4 DDAH1 DDIT4 DDIT4L DDR2 DDX47 DDX54 DEGS1 DENND2B DEPP1 DGCR2 DGKA DGKG DGKI DIABLO DIO2 DIO3 DKK1 DKK3 DLAT DLC1 DLD DLX1 DLX2 DLX3 DMRTA1 DNAH5 DNAJB1 DNAJB11 DNAJB9 DNAJC14 DNAJC3 DNASE1L1 DNMBP DOCK10 DOCK2 DOCK5 DOK1 DOK3 DOLK DPF2 DPH2 DPP9 DPPA4 DPYSL2 DPYSL4 DRAM1 DRC3 DRD2 DRP2 DST DSTN DUSP4 DUSP5 DUSP6 DYNLT3 DYSF E4F1 EBF1 EBI3 ECHDC2 ECM1 EDA2R EDEM2 EDN1 EFEMP1 EFHD1 EGF EGFL6 EGFR EGR2 EHD2 EID3 EIF5A EIF5A2 EIF5AL1 ELFN2 ELMO2 ELN ELOVL3 EMC1 EMILIN2 EML1 EMP1 ENAH ENG ENO1 ENO2 ENTPD3 EPB41L4B EPDR1 EPHA5 EPHX4 EPPK1 EPS8 EPS8L2 EREG ERGIC1 ERLIN1 ERO1A ERO1B ERRFI1 ESM1 ETV1 ETV4 ETV6 EVA1A EVA1C EWSR1 EXO5 EXOC3L2 EXOSC10 EXT1 EXT2 EXTL1 EYA2 F12 F2 F2R F2RL1 F2RL2 FADS2 FADS3 FAIM2 FAM156B FAM167A FAM174A FAM180A FAM20C FAM43A FANCG FAP FAR2 FARP2 FARSB FAS FASTKD3 FASTKD4 FASTKD5 FAT1 FAXC FBLN2 FBLN5 FBN1 FBP1 FBXO3 FCGR2A FCHSD1 FCRLA FERMT3 FEZ1 FGD4 FGF1 FGF14 FGF2 FGF5 FGF7 FGG FGL2 FHL1 FHL2 FIBCD1 FIRRM FKBP1C FLI1 FLT1 FLVCR2 FMN1 FMN2 FMOD FN1 FNDC3B FOLR1 FOS FOSB FOSL1 FOXF1 FOXG1 FOXL1 FOXL2 FOXL2NB FREM3 FRMD4A FRMD5 FRMD6 FRMD8 FRMPD4 FSD1 FSTL1 FSTL4 FUCA1 FUT8 FXR2 FXYD5 FZD6 FZD7 G6PD GAB3 GABBR2 GABPB1 GABRA5 GABRB3 GABRE GAD1 GADD45B GAL GALNT10 GALNT15 GALNT17 GALNT5 GANAB GATA2 GBE1 GBGT1 GBX2 GCKR GDNF GEM GFM2 GFRA1 GGT5 GIPC2 GIPC3 GJB7 GJD2 GLB1 GLDC GLI1 GLI2 GLIPR1 GLIS1 GLIS3 GLRB GNAZ GNG11 GNPNAT1 GOLGA8M GOT1 GPAT3 GPD1L GPI GPN1 GPNMB GPR176 GPR183 GPR68 GPR87 GPRC5A GPRIN2 GPX2 GPX7 GRAMD2B GRB10 GRB14 GREM1 GREM2 GRIA3 GRK5 GRPR GRWD1 GSDMD GSG1 GSKIP GSN GSS GTPBP6 GYS1 H2AC6 H2BC15 H2BC5 H4C8 HARS1 HBS1L HDAC1 HDAC7 HEATR3 HENMT1 HERPUD1 HES2 HEY1 HEYL HFE HHEX HHIP HIP1R HIPK2 HIVEP3 HK1 HK2 HKDC1 HLA-A HLA-E HMCN1 HMOX1 HNF4A HNRNPH2 HNRNPK HOXB13 HOXC10 HOXC8 HPS1 HRH1 HRH2 HSBP1 HSD17B12 HSD17B2 HSD3B1 HSPA2 HSPA5 HSPA8 HSPB3 HTATIP2 HTR1D HTR7 HTRA1 HYAL3 HYCC1 HYOU1 IBTK IDH1 IDH3A IFNE IFNGR1 IGFBP5 IGFBP6 IGFBP7 IGFN1 IGSF8 IL11 IL12A IL13RA2 IL17RD IL1B IL20RA IL21R IL4R IL6 IL7 IL7R IMPDH1 INA INHBA INHBB INHBE INSL6 INSYN2B INTS13 INTS14 IPPK IRAK1 ISL1 ISM2 ISY1 ITFG1 ITGA11 ITGA2 ITGA4 ITGB4 ITGBL1 ITIH5 ITPR3 ITPRID2 ITPRIPL2 JAG1 JAK2 JCAD JHY JKAMP KANSL2 KATNAL1 KATNB1 KBTBD4 KCNA7 KCNAB1 KCNC4 KCNE4 KCNIP3 KCNJ16 KCNJ2 KCNJ5 KCNN3 KCNN4 KCNU1 KCTD11 KCTD15 KCTD5 KDM8 KIAA0040 KIAA0513 KIAA1549L KIAA1755 KIF1A KIF3C KIF5A KIF5C KIFC3 KIRREL3 KIT KITLG KLF10 KLF12 KLF16 KLF4 KLF7 KLHL2 KLHL20 KLHL25 KLHL28 KLHL5 KRT17 KRT75 KRT79 KRT80 KRT81 KRT86 KRTAP1-3 KRTAP1-5 KRTAP4-7 KSR2 L3HYPDH LAMA2 LAMA4 LAMB3 LAMC2 LARP6 LASP1 LAT2 LBH LCMT2 LCP1 LCTL LDHA LDLR LDLRAD3 LFNG LGALS1 LGMN LGR6 LHX6 LHX8 LIF LIPG LMAN2L LMBR1L LMCD1 LMF2 LMNA LMNB2 LMO2 LMO7 LNX1 LOX LOXL2 LOXL3 LOXL4 LPCAT3 LRIG3 LRRC14 LRRC15 LRRC17 LRRC37A3 LRRC4 LRRC40 LRRC8C LRRC8D LRRN2 LRWD1 LSMEM2 LTBP1 LTBP2 LTBR LTK LTO1 LXN LYPD1 LYSMD4 LYVE1 LZTS1 MAB21L1 MACIR MAFB MAMDC2 MAMLD1 MAN1B1 MAN2B2 MAP1A MAP1B MAP1LC3C MAP3K5 MAP3K7CL MAPRE2 MARS2 MAT2A MAT2B MAVS MB21D2 MBNL1 MCAM MCCC1 MCRS1 ME3 MED20 MEGF9 MET MFAP5 MFNG MFSD1 MFSD2A MGAT5B MGLL MGP MICA MICAL1 MICAL2 MICALL2 MILR1 MIMS1 MINPP1 MIPEP MKKS MKRN2 MKS1 MLKL MLPH MMP1 MMP14 MMP17 MMP19 MMP3 MMP9 MNMIP1 MOCS1 MOXD1 MPP4 MPRIP MRAS MRGPRF MRPL49 MSC MSL3 MSN MT1E MT1F MT1X MT2A MTCL1 MTFP1 MTHFD2 MTMR11 MTRR MUC12 MUL1 MVK MVP MXRA5 MXRA7 MYBL1 MYC MYCL MYD88 MYEOV MYH9 MYL6 MYL9 MYLK MYO1E MYO5A MYOCD MYOF MYOM3 MYPN N4BP3 NAAA NAALADL2 NABP1 NALCN NALF1 NANOS3 NARS2 NAV1 NAV3 NAXD NBL1 NCEH1 NCF2 NCKAP5 NCSTN NDEL1 NDRG4 NDUFA13 NDUFA6 NECAP2 NECTIN4 NEDD9 NEFL NEK10 NELFCD NET1 NF2 NFIC NFIX NGF NHERF2 NHLH1 NHS NIBAN2 NID1 NIM1K NIPAL2 NIPAL4 NKAIN4 NKX3-2 NKX6-1 NLGN1 NMT2 NNMT NODAL NOL3 NOMO1 NOP9 NOVA2 NPAS1 NPAS2 NPAS3 NPIPA1 NPR2 NPR3 NPTX1 NQO1 NR1D1 NR1H2 NR1H4 NR2F1 NR2F2 NR4A2 NRBP1 NRCAM NRG1 NRIP1 NRIP3 NRN1 NT5C2 NT5DC3 NT5E NTF3 NTM NTN4 NTNG1 NTNG2 NUCB1 NUDT19 NUP93 NUPR1 NXPH4 OASL OAT OCIAD2 ODAD2 OLAH OLFM1 OLFML2B OLIG2 OLR1 OPN1SW OPN3 OS9 OSBPL3 OSBPL5 OSGIN1 OSMR OSTF1 OTX2 OVCH2 OVGP1 OXTR P3H2 P4HA1 P4HA2 PACC1 PACSIN3 PAFAH2 PALMD PAM PAMR1 PAN3 PAPPA PAPSS2 PARD3B PARP3 PARVG PAX3 PAX6 PAX9 PBXIP1 PCBP4 PCDH1 PCDHA12 PCDHGB7 PCK2 PDCD1LG2 PDE1C PDE4A PDGFA PDGFRB PDIA4 PDK1 PDLIM3 PDLIM5 PDP1 PEPD PERM1 PFKFB4 PFKP PGAM1 PGAM4 PGAP3 PGAP4 PGBD5 PGF PGK1 PGM1 PGM2L1 PGPEP1 PGS1 PHEX PHLDA1 PHLDB1 PICALM PICK1 PIEZO2 PIGK PIGO PIGT PIGV PIGZ PIK3CD PIM2 PIP4K2A PIP4K2C PISD PITPNC1 PKD1L1 PKM PKMYT1 PKNOX2 PLA2G15 PLA2R1 PLAAT3 PLAU PLAUR PLEKHB2 PLEKHF1 PLEKHG1 PLEKHG4B PLEKHN1 PLEKHO2 PLIN3 PLOD1 PLOD2 PLOD3 PLPP2 PLPP4 PMAIP1 PMEPA1 PODN POFUT4 POLR3F POMGNT1 POMK POU2F2 PPFIA4 PPME1 PPP1R14A PPP1R15A PPP2R5D PPP3CC PPP5C PPT1 PRCC PRDM1 PRDM8 PREX1 PRICKLE2 PRKAB1 PRKAG2 PRKAR2B PRKCH PRMT5 PRMT6 PRMT9 PRND PRNP PROB1 PROK1 PRR5L PRRX2 PRSS23 PRTFDC1 PSAT1 PSEN2 PSMD2 PSMD9 PSME3 PSPH PTCHD1 PTCHD4 PTDSS1 PTER PTGER2 PTGES PTGFRN PTGS2 PTHLH PTPN14 PTPRB PTPRE PTPRK PTPRM PTPRN PTPRR PXDN PXN PYCARD PYCR1 PYGB PYGL RAB1B RAB27B RAB35 RAB39B RAB3B RAB7B RABEP2 RABGGTA RAET1G RAI2 RALB RAP1B RAP1GAP2 RAP2B RAPSN RARB RARG RARRES1 RARRES2 RASA3 RASD2 RASGRF1 RASGRP1 RBM24 RBM45 RBP4 RCAN1 RCAN2 RCAN3 RCN3 REEP2 REEP3 REEP6 RELT RETSAT REX1BD RFLNB RFT1 RFTN1 RGL3 RGMB RHBDF2 RHEBL1 RHOA RHOB RHOJ RHOT2 RIC8A RIN2 RIOX2 RIPK2 RIPK4 RIPOR2 RIPPLY3 RND3 RNF128 RNF14 RNF144B RNF146 RNF152 RNF26 RNF4 RNF40 ROBO1 ROPN1L RPN1 RPN2 RPS6KA2 RRBP1 RSU1 RTL5 RTL8B RTN1 RTP3 RUBCN RUNX1 RUNX3 RUSC2 RWDD3 RXFP4 S100A13 S100A16 S100A2 S100A3 S100A4 S100A6 S1PR3 SAA1 SACK1G SAE1 SALL1 SALL4 SAMD14 SAMD3 SAMD9 SASH1 SAT1 SATB2 SBDS SC5D SCD5 SCG5 SCGB3A2 SCN9A SCP2 SDC2 SDHA SEC11C SEC14L2 SEC16B SEC23B SEC61A1 SEL1L3 SELPLG SEMA7A SENP5 SERINC2 SERINC3 SERPINA5 SERPINA9 SERPINB2 SERPINB7 SERPINB8 SERPIND1 SERPINE1 SERPINE2 SERTAD1 SESN2 SETD1B SEZ6 SFN SFRP4 SGCA SGIP1 SGK1 SGPL1 SGPP2 SGTA SH2B3 SH2D4A SH3BP4 SH3KBP1 SH3RF1 SH3RF3 SH3TC2 SHANK2 SHC1 SHC3 SHC4 SHH SHISA9 SHISAL1 SHKBP1 SHMT2 SHOX SHROOM3 SIGLEC6 SIM2 SIX1 SKIC2 SLC10A5 SLC12A8 SLC13A5 SLC16A3 SLC16A4 SLC17A9 SLC1A1 SLC1A2 SLC1A4 SLC1A5 SLC1A6 SLC20A1 SLC20A2 SLC22A13 SLC22A14 SLC22A3 SLC25A22 SLC25A38 SLC26A4 SLC2A1 SLC2A10 SLC2A14 SLC2A3 SLC2A5 SLC2A6 SLC2A9 SLC30A4 SLC35A2 SLC35A5 SLC35B2 SLC35C1 SLC35G2 SLC37A1 SLC37A2 SLC38A5 SLC38A6 SLC39A13 SLC39A14 SLC39A9 SLC3A2 SLC41A2 SLC43A3 SLC46A3 SLC4A11 SLC5A6 SLC66A3 SLC6A17 SLC6A6 SLC6A9 SLC75A1 SLC7A11 SLC7A3 SLC7A5 SLC8A1 SLC9A5 SLC9B2 SLCO2A1 SLCO5A1 SLFN11 SLFN12 SLFN5 SLITRK6 SLX4IP SMG8 SMIM14 SMOX SMPD1 SMS SMTN SMURF2 SNAI1 SNAI2 SNTB1 SNTG2 SNX11 SNX27 SNX9 SOCS2 SOCS7 SORBS2 SORCS2 SOST SOX5 SOX9 SP100 SPANXC SPATA13 SPATA18 SPATA21 SPATA9 SPHK1 SPHK2 SPINK5 SPOCD1 SPON1 SPON2 SPP1 SPRN SPRY4 SPRYD3 SPTBN5 SPX SQOR SRGAP1 SRGN SRPX2 SRSF1 SRSF6 SSH1 ST14 ST3GAL4 ST3GAL5 ST6GALNAC2 STAC STAM STARD13 STARD3 STC1 STC2 STEAP1B STEAP3 STING1 STIP1 STK10 STK11IP STK17A STK32B STOM STOML1 STPG1 STRA6 STRAP STT3A STX1A SUCLA2 SUGCT SULF1 SUMF1 SUPV3L1 SURF4 SUSD2 SUSD5 SUSD6 SYNC SYNDIG1 SYNJ2 SYNM SYT11 SYT14 SYT16 SYT17 SYT6 SYTL2 SYTL3 TAF2 TAF6 TAF7L TAF9B TAFA5 TAGLN TAGLN2 TAGLN3 TARS1 TBC1D19 TBC1D2 TBC1D2B TBCCD1 TBL3 TBX1 TBX15 TBXA2R TBXAS1 TCAF2 TCEA3 TCF15 TCF21 TCIM TCTA TCTN3 TDP2 TDRKH TEKTIP1 TENM2 TENT5A TES TEX261 TF TFAP2C TFE3 TFEB TFR2 TGFB1I1 TGFB2 TGFBI TGIF1 TGM2 TH THBD THBS1 THBS2 THEMIS2 THSD4 TICAM1 TIGAR TIMP2 TIPARP TIPE2 TLL1 TLL2 TLR4 TM4SF18 TM9SF2 TMBIM1 TMEFF2 TMEM109 TMEM120A TMEM132B TMEM132D TMEM154 TMEM156 TMEM169 TMEM171 TMEM200A TMEM204 TMEM215 TMEM217 TMEM255B TMEM267 TMEM43 TMEM45A TMEM59L TMEM63A TMEM63B TMEM79 TMEM92 TMEM9B TMTC3 TMX2 TNFAIP6 TNFAIP8 TNFRSF10A TNFRSF10C TNFRSF10D TNFRSF12A TNFRSF25 TNFSF12 TNFSF4 TOR1A TOX TOX2 TPD52L2 TPP1 TPPP3 TRABD2A TRAF1 TRAK2 TRAM2 TREH TRIB2 TRIB3 TRIM16 TRIM22 TRIM32 TRIM38 TRIM47 TRIM62 TRIM67 TRIM9 TRIML2 TRIO TRMT61A TRMT9B TRPA1 TRPT1 TRPV2 TSC22D3 TSKU TSPAN1 TSPAN11 TSPAN13 TSPAN14 TSPAN2 TTC27 TTC31 TTC5 TTPAL TTR TTYH2 TUBA4A TUBB2A TUBB3 TUBB4A TULP4 TVP23B TWF2 TXNRD1 TXNRD2 UACA UAP1 UAP1L1 UBAC2 UBAP1 UBASH3B UBC UBE2D4 UBR7 UCN2 UCP3 ULBP1 ULBP2 ULBP3 UNC13A UNG UPK1A UPRT USB1 USP21 USP5 UTP4 UTS2B UXS1 VAMP1 VARS1 VAT1L VAX2 VDAC1 VDR VEGFC VEPH1 VGLL3 VIL1 VIP VIPAS39 VIPR1 VIT VOPP1 VSIG10 VSTM4 VWCE WARS1 WDR1 WDR41 WDR45B WDR5B WFDC10B WIPI1 WLS WNK4 WNT10B WNT5A WNT5B WSCD1 XKR4 XPO6 XRCC4 XYLB YTHDF2 ZBED2 ZBTB2 ZCCHC12 ZCCHC8 ZDHHC13 ZDHHC16 ZDHHC22 ZFP64 ZFYVE27 ZIC2 ZMAT4 ZNF135 ZNF154 ZNF18 ZNF205 ZNF229 ZNF253 ZNF350 ZNF354C ZNF365 ZNF44 ZNF440 ZNF441 ZNF442 ZNF469 ZNF474 ZNF486 ZNF491 ZNF493 ZNF516 ZNF562 ZNF563 ZNF568 ZNF595 ZNF626 ZNF668 ZNF670 ZNF671 ZNF677 ZNF682 ZNF69 ZNF700 ZNF717 ZNF737 ZNF763 ZNF772 ZNF823 ZNF841 ZNF844 ZNF90 ZNF93 ZP1 ZSCAN1
Column: elife-78421-supp8.xlsx-WT-Gene_symbol

Paper: PMC9859043 (part 2 of 2)
